Paper: PMC5617482
Gene lists read by software from the paper's tables and supplementary files (Rummagene). Names were converted to human gene symbols, whatever the organism studied; row order is not kept.

Column: oncotarget-08-62011.nxml--Accession
Caption: proteins were differentially expressed in the HBV group, 70 in the LC group and **5**  List of proteins identified as differentially expressed both in the present study and in previous workAFPCERUA1ATAPOEAPOA2PON1ACTGC3APOA1IPSP
Genes (8): APOE, ACTG1, C3, AFP, APOA2, APOA1, SERPINA1, PON1
